Paper: PMC13673801
Gene lists read by software from the paper's tables and supplementary files (Rummagene). Names were converted to human gene symbols, whatever the organism studied; row order is not kept.

Column: 40246_2026_1015_MOESM2_ESM.xlsx-SuppTable_2-Unnamed_6
Genes (480): ZNF524 SMAD3 MYOD1 SP4 EPAS1 HOXD10 ZBTB7B POU3F1 ZNF701 HOXC10 PROX1 HSF2 HMBOX1 SPIB POU3F4 ETV4 MAX MEF2D NFIC TGIF2LY SPDEF BARHL1 HOXD9 TBX3 MEF2B RUNX3 DLX1 HOXD4 EVX1 ELF2 ETV5 ZNF175 HOXD3 NEUROG2 TCFL5 HOXC8 HES2 PRRX1 DPRX MSX1 UNCX SP8 PBX2 ZBED4 GATA6 SMAD2 ETV1 CUX2 GATA5 XBP1 TFEC HOXA10 HOXB7 NOTO RORA DRGX TCF4 ISL2 PITX3 SNAI2 TBX15 NR2C1 TEAD3 YY2 BATF GSX2 TBX5 FOXH1 GBX1 SP3 DMRTA2 GATA2 SRY RARB TBX18 FOXG1 EMX1 KLF7 EGR4 MEIS1 MITF PRDM9 SATB1 FOXP3 RORB ZNF449 CTCF HES1 ALX3 PPARD PLAGL2 POU3F3 ZBTB11 ASCL1 HOXB4 ZNF680 DUX4 FOXC2 RXRG ZIC4 OTX2 ZNF784 ELF3 FOXI1 HOXA4 NFIA SNAI1 LHX5 ESRRB ZIC5 MEF2C JUNB TCF12 PLAG1 MEIS3 ZNF684 CREM NR2C2 ZNF213 STAT1 ZFP14 MSX2 TFAP2B NFYC ZIC1 SP1 NEUROD1 SP9 GATA1 FEZF2 VENTX CUX1 BHLHE22 FOXK2 HOXA5 ZKSCAN1 CREB3L4 ATF2 TFAP2A HEY1 ZNF263 ESX1 FOS MIXL1 HOXA6 MAZ FOXK1 EGR2 NR4A1 TCF3 REL EMX2 HOXA9 LMX1B KLF12 ZBTB26 FERD3L ZNF135 MYB PKNOX1 HOXB13 GATA4 HESX1 SOX14 INSM1 HSF4 FOXO6 CDX1 NHLH1 BARHL2 LMX1A SOX15 MYOG ZNF460 ELF1 DMRT3 ZNF274 GLIS2 ZNF257 FOXP2 ZNF652 HOXB8 PBX3 HOXC13 EN1 IRF5 SP5 FOXD3 OTX1 GFI1 IKZF1 ZEB1 KLF1 ZNF416 VAX2 SPIC IKZF2 RHOXF1 FEV TEAD2 NHLH2 ARNT2 BCL6 ZNF35 ZNF770 TCF7 GSC2 OLIG2 EGR3 EN2 MYF5 ZIM3 HOXC12 SOX10 E2F8 JUND FOXO4 TCF7L2 RARG MAFF TRPS1 BARX2 TFAP4 GRHL2 RXRB RELB LBX2 MEIS2 OLIG3 TBX20 SIX1 ZBTB17 NR4A2 ZBTB24 TFE3 ZBTB7A PGR ESRRA TFAP2E RAX2 HOXA7 TFEB ETV7 SOX2 ZBTB14 CREB1 HOXA3 MSANTD3 PAX5 ETV6 ZNF354C KLF10 HNF1B MLXIPL USF2 NFATC4 FOSL2 CREB3 NRL HOXC9 TLX2 OSR1 FOXA3 ZBTB18 DLX6 NFYA RUNX2 ELF4 MGA HNF1A KLF3 PATZ1 THRB NR2F6 PBX1 ZNF184 STAT3 HOXC4 EGR1 ZNF692 FOXF2 HES5 NR1D1 ZNF281 EBF1 HOXA2 ZNF417 MYC ONECUT3 ZNF324 MLX GSX1 CDX2 KLF14 EHF NR5A1 GMEB2 FOXD2 VSX2 HOXD8 CLOCK RBPJ KLF11 EVX2 LHX6 SP2 USF1 PAX3 VAX1 MNT THAP1 NKX2-5 FLI1 ATOH7 ZNF317 HOXB3 TBR1 TFDP1 ONECUT2 GCM2 HOXB6 LIN54 FOXE1 ATF3 BATF3 ZNF189 CDX4 ELK3 ZNF768 ELK1 TGIF2LX BCL11A HOXA1 RORC MEF2A NR1I2 EOMES POU6F2 TEF ZBTB6 SOX8 NR2F2 SHOX HOXB1 ATF6 RFX7 TBX21 FIGLA ZSCAN21 MEOX2 JUN NKX2-3 VEZF1 PDX1 NFYB HINFP MZF1 HOXB2 SOX9 FOXC1 MYCN ZBED2 SMAD5 NKX6-2 ATF7 SOX13 POU3F2 TEAD4 TBX1 SCRT1 MSC MNX1 KLF17 FOXA2 ESR2 RAX ZNF708 RREB1 IRF6 NKX2-4 KLF4 ZNF418 PAX4 PITX1 ELK4 HOXC11 KLF16 ZBTB7C JDP2 GSC FOXP4 BCL6B TWIST1 ZNF574 ETV2 TBX2 HIF1A HEY2 POU6F1 LHX9 CEBPD ZSCAN29 CTCFL PITX2 SREBF2 HOXD12 SOX18 ZBTB12 MYF6 KLF5 ETV3 PRRX2 NKX6-1 SNAI3 NKX6-3 ZNF667 FOXL1 ZNF24 VSX1 PRDM1 GABPA KLF6 FOXA1 BHLHE40 MXI1 ZNF610 NR1I3 SREBF1 ZNF766 NKX2-2 HAND2 ETS2 ZNF549 OSR2 HOXB5 KLF9 BARX1 ONECUT1 EBF3 NFIX ZNF530 ETS1 GCM1 ISX ZNF816 ERF HNF4A TBP KLF15 FOXP1 BNC2 NFATC3 HOXD11 LBX1 MEOX1 HNF4G ZNF384 FOXB1 ZNF148 SCRT2 MAFA TFAP2C BHLHE41 DBP LHX2 NKX2-8 KLF2 ZNF341 NR2F1 SIX2 SOX4 BSX E2F6 HOXB9 HIC2 TBX4 GBX2 HSF1 ZNF740 ZKSCAN5

Column: 40246_2026_1015_MOESM2_ESM.xlsx-SuppTable_7-Unnamed_5
Genes (37): NFATC3 ZNF341 KLF10 STAT2 STAT1 KLF5 SREBF1 CEBPD NKX2-8 TF NR1H2 NR2C2 ATF1 GABPA SREBF2 ZNF701 HSF4 VEZF1 CTCF NR1I3 ZNF768 GFI1B ZBED2 FOXP3 SOX6 TCF7L2 ZNF354C NR1H3 ZNF449 NR2F6 KLF2 NR1H4 ZNF135 GATA2 ZNF274 CREB3L4 STAT3

Column: 40246_2026_1015_MOESM2_ESM.xlsx-SuppTable_9-Unnamed_6
Genes (8): FOXC1 FOXD2 NR2C1 FOXE1 GCM2 NR2C2 IRF1 RUNX1
